Paper: PMC6884473
Source: Rummagene, which extracts columns of genes from supplementary tables. Genes are given as human symbols even where the study used another organism, and not in the table's order.

Column: 41598_2019_54471_MOESM1_ESM.docx-1-ABL1
Caption: analyzed for another study (not published). The baseline characteristics are shown in Supplementary Table **S1**  Supplementary Table 1 and 2
Genes (16): ABL2 AKT1 AKT2 AKT3 ALK APC AR ARAF ASXL1 ATM ATR AURKA AURKB AURKC AXL BAP1

Column: 41598_2019_54471_MOESM1_ESM.docx-1-BCL2
Caption: analyzed for another study (not published). The baseline characteristics are shown in Supplementary Table **S1**  Supplementary Table 1 and 2
Genes (16): BRAF BRCA1 BRCA2 BRD2 BRD3 BRD4 CBFB CCND1 CCND2 CCND3 CCNE1 CDH1 CDK12 CDK4 CDK6 CDKN1A

Column: 41598_2019_54471_MOESM1_ESM.docx-1-CDKN1B
Caption: analyzed for another study (not published). The baseline characteristics are shown in Supplementary Table **S1**  Supplementary Table 1 and 2
Genes (16): CDKN2A CDKN2B CDKN2C CEBPA CHEK2 CREBBP CRKL CSF1R CTNNB1 DDR1 DDR2 DNMT3A DOT1L EGFR EPHA3 ERBB2

Column: 41598_2019_54471_MOESM1_ESM.docx-1-ERBB3
Caption: analyzed for another study (not published). The baseline characteristics are shown in Supplementary Table **S1**  Supplementary Table 1 and 2
Genes (16): ERBB4 ERCC2 ERG ERRFI1 ESR1 ETV1 ETV4 ETV5 ETV6 EWSR1 EZH2 FBXW7 FGFR1 FGFR2 FGFR3 FGFR4

Column: 41598_2019_54471_MOESM1_ESM.docx-1-FLCN
Caption: analyzed for another study (not published). The baseline characteristics are shown in Supplementary Table **S1**  Supplementary Table 1 and 2
Genes (16): FLT1 FLT3 FLT4 FOXL2 GNA11 GNAQ GNAS HDAC9 HGF HRAS IDH1 IDH2 IGF1R IGF2 JAK1 JAK2

Column: 41598_2019_54471_MOESM1_ESM.docx-1-JAK3
Caption: analyzed for another study (not published). The baseline characteristics are shown in Supplementary Table **S1**  Supplementary Table 1 and 2
Genes (16): KDR KIT KMT2A KRAS MAP2K1 MAP2K2 MAP2K4 MAP3K1 MAP3K4 MAPK1 MAPK3 MAPK8 MCL1 MDM2 MDM4 MED12

Column: 41598_2019_54471_MOESM1_ESM.docx-1-MEN1
Caption: analyzed for another study (not published). The baseline characteristics are shown in Supplementary Table **S1**  Supplementary Table 1 and 2
Genes (16): MET MITF MLH1 MPL MSH2 MSH6 MTOR MYC MYCN MYD88 NF1 NF2 NFKBIA NKX2-1 NOTCH1 NOTCH2

Column: 41598_2019_54471_MOESM1_ESM.docx-1-NOTCH3
Caption: analyzed for another study (not published). The baseline characteristics are shown in Supplementary Table **S1**  Supplementary Table 1 and 2
Genes (16): NOTCH4 NPM1 NRAS NTRK1 NTRK2 NTRK3 NUTM1 PDGFB PDGFRA PDGFRB PIK3CA PIK3CB PIK3CD PIK3R1 PIK3R2 POLE

Column: 41598_2019_54471_MOESM1_ESM.docx-1-PPARG
Caption: analyzed for another study (not published). The baseline characteristics are shown in Supplementary Table **S1**  Supplementary Table 1 and 2
Genes (16): PTCH1 PTEN RAB35 RAD50 RAF1 RARA RB1 RET RHEB RICTOR RNF43 ROS1 RSPO1 RSPO2 RUNX1 SMAD2

Column: 41598_2019_54471_MOESM1_ESM.docx-1-SMAD4
Caption: analyzed for another study (not published). The baseline characteristics are shown in Supplementary Table **S1**  Supplementary Table 1 and 2
Genes (16): SMARCA4 SMARCB1 SMO SRC STK11 SYK TET2 TMPRSS2 TOP2A TP53 TSC1 TSC2 VHL WT1 XPO1 ZNRF3
